Paper: PMC8068856
Source: Rummagene, which extracts columns of genes from supplementary tables. Genes are given as human symbols even where the study used another organism, and not in the table's order.

Column: genes-12-00560-s001.xlsx-Table_S2-WES-Gene
Caption: Click here for additional data file
Genes (40): ABCC8 AKAP9 ARID1A ASH1L ASXL3 CACNA1E CADPS2 CHD3 CHD8 CIC CNOT3 CNTN6 CTTNBP2 DDX3X DIP2A EP400 EPB41L1 FBN1 GIGYF1 GRIN2A HECTD4 KDM1A MED12 MED13 MTOR MYH2 NAA15 NCOR1 NSDHL PRPS1 RAI1 SCN1A SCN9A SETD2 STXBP1 SZT2 TANC2 TET2 TRAPPC9 TRRAP
